Source: Rummagene, which extracts columns of genes from supplementary tables. Genes are given as human symbols even where the study used another organism, and not in the table's order.

Genes (5): RPS27A NUCLEOLIN RPL7A PSMA6 RPL23
Column: Table_4.xlsx-Ribonucleoproteins-Unnamed_1
Caption: between the intracellular transport proteins by protein-protein interaction network –analysis using the software STRING (**Supplementary Table S4**)  Click here for additional data file

Paper: PMC7691638
